Gene lists read by software from the paper's tables and supplementary files (Rummagene). Names were converted to human gene symbols, whatever the organism studied; row order is not kept.

Genes (634): A1CF, AASS, ABAT, ABCB8, ABCC6, ABCE1, ABHD10, ACAA1, ACAA2, ACAD10, ACAD11, ACAD8, ACAD9, ACADL, ACADM, ACADS, ACADSB, ACAT1, ACAT2, ACBD5, ACO1, ACO2, ACOT13, ACOX1, ACOX2, ACSF3, ACSL1, ACSL5, ACSM2B, ACSM3, ACSM4, ACSM5, ACSS2, ACSS3, ACTA1, ACTB, ACTC1, ACTG1, ACTN4, ADH1C, ADH4, ADH5, ADHFE1, ADK, ADPRS, AFG3L2, AGL, AGMAT, AGXT, AHNAK, AIFM1, AK2, AK3, AK4, AKR1A1, AKR1C1, AKR1C3, AKR1D1, AKR1E2, AKR7A2, ALB, ALDH16A1, ALDH1A1, ALDH1B1, ALDH1L1, ALDH1L2, ALDH2, ALDH3A2, ALDH4A1, ALDH5A1, ALDH6A1, ALDH7A1, ALDH9A1, ALDOA, ALDOB, AMT, ANXA2, ANXA6, AOX1, AP2A1, AP2M1, ARG1, ARHGDIA, AS3MT, ASL, ASS1, ATF1, ATOX1, ATP5F1A, ATP5F1B, ATP5F1C, ATP5F1D, ATP5IF1, ATP5MF, ATP5MG, ATP5PB, ATP5PD, ATP5PF, ATP5PO, AUH, BCAP31, BCKDHA, BCKDHB, BCLAF1, BDH1, BDH2, BHMT, BHMT2, BLVRA, BOLA3, BPHL, CA2, CA3, CALD1, CALR, CANX, CASP3, CAT, CBR4, CBX3, CCT2, CCT3, CCT8, CES1, CES3, CFL1, CHDH, CHMP4B, CISD1, CISD3, CLTA, CLTB, CLYBL, CMBL, CMPK1, CNDP2, CNP, COL6A3, COQ9, COX4I1, COX5B, COX7A1, CPS1, CPT2, CRAT, CRIP2, CRYZ, CS, CSAD, CSRP1, CTH, CTNNA1, CTNNA2, CTTN, CYB5A, CYB5B, CYB5R1, CYB5R3, CYP27A1, CYP2D6, CYP2E1, CYP4V2, DAO, DARS2, DBI, DBT, DCXR, DDT, DDX39B, DDX46, DECR1, DHCR7, DHDH, DHFR, DHRS4, DIABLO, DLD, DLST, DMAC2L, DMGDH, DNAJA3, DPYS, EBP, ECH1, ECHDC3, ECHS1, ECI1, ECI2, EDF1, EEF1A1, EEF1D, EEF1G, EEF2, EFHD2, EHHADH, EIF3C, EIF4H, ELMOD1, EML4, ENO1, EPHX1, EPHX2, ERBIN, ERLIN2, ESD, ETFA, ETFB, ETFDH, ETNPPL, FABP1, FARSA, FASN, FBP1, FDPS, FDXR, FECH, FH, FIS1, FKBP2, FKBP4, FLNB, FMO1, FMO3, FMO5, FN3KRP, FOXRED1, FTCD, FTH1, FTL, GAA, GALM, GAMT, GAPDH, GATAD2A, GATD3, GATM, GBE1, GCDH, GCKR, GDI2, GEMIN5, GLDC, GLO1, GLOD5, GLRX, GLUD1, GLYAT, GLYCTK, GNE, GNMT, GOT1, GOT2, GPD1, GPI, GRHPR, GRPEL1, GSR, GSTA1, GSTK1, GSTO1, GSTZ1, H1-10, H1-3, H2AC11, H2AC12, H2AC14, H2AC18, H2AC20, H2AJ, H2AX, H2BC11, H2BC18, H2BC21, H2BC5, H3-3A, H3C15, H3C6, HAAO, HACD3, HACL1, HACL2, HADH, HADHA, HADHB, HAGH, HAO1, HAO2, HBB, HBS1L, HCFC1, HDAC1, HDAC6, HDGF, HDGFL2, HGD, HIBADH, HIBCH, HINT1, HMGB1, HMGCL, HMGCS2, HNRNPA2B1, HNRNPAB, HNRNPC, HNRNPF, HNRNPK, HNRNPL, HNRNPU, HOGA1, HPD, HPRT1, HSD11B1, HSD17B10, HSD17B11, HSD17B13, HSD17B2, HSD17B4, HSD17B6, HSD17B8, HSDL2, HSP90AB1, HSP90B1, HSPA1B, HSPA5, HSPA8, HSPA9, HSPB1, HSPD1, HSPE1, HYI, IDH1, IDH2, IDH3A, IDI1, ISOC1, IVD, JPT1, JPT2, KGD4, KHK, KHSRP, KRT10, KRT15, KRT17, KRT18, KRT4, KRT8, KYAT3, LACTB, LACTB2, LAP3, LASP1, LDHD, LMNA, LONP1, LPGAT1, LSS, LYPLA1, MACROD1, MAOA, MAOB, MAP4, MAPRE1, MAT1A, MCCC1, MCCC2, MCEE, MDH1, MDH2, MECP2, MECR, MEPCE, MGMT, MGST1, MGST2, MMAB, MMUT, MPC2, MRPL12, MSMO1, MT-ATP8, MT1E, MT2A, MTARC2, MTDH, MTHFD1, MTTP, MVD, MVK, MYH9, MYL12B, NADK2, NANS, NAXD, NAXE, NCOR1, NDUFA10, NDUFA7, NDUFS1, NDUFV3, NEDD8, NFIA, NIPSNAP1, NIPSNAP3A, NIPSNAP3B, NIT1, NIT2, NLN, NLRX1, NME2, NNT, NONO, NPEPPS, NPM1, NUCKS1, NUCLEOLIN, NUDT9, NUMA1, OGDH, OLA1, OTC, P4HB, PABPC1, PAH, PAICS, PARK7, PBLD, PC, PCBD1, PCBP1, PCBP2, PCCA, PCCB, PCK2, PCMT1, PCNP, PDIA3, PDIA4, PDLIM5, PDZK1, PEBP1, PFKL, PFKM, PGAM1, PGD, PGK1, PGLS, PGM1, PGM2, PGRMC1, PGRMC2, PHB1, PHB2, PHYH, PLEC, PMVK, PODN, PPA1, PPA2, PPAT, PPIA, PPIB, PPID, PPIF, PPP1R14A, PPP2R5D, PRDM2, PRDX1, PRDX2, PRDX3, PRDX6, PRKAR2A, PRODH2, PRRC1, PSAT1, PSMA3, PSMB2, PTBP1, PTGES3, PTGR1, PTGR3, PXMP2, PYGL, QDPR, QPRT, RAN, RBM17, RBP1, RBP5, RBPJL, RCOR3, REXO2, RGN, RHOC, RIDA, RPA1, RPL10A, RPL11, RPL12, RPL13, RPL14, RPL18A, RPL23A, RPL24, RPL26, RPL27A, RPL29, RPL5, RPL7, RPL7A, RPN1, RPS10, RPS20, RPS21, RPS25, RPS27A, RPS28, RPS3, RPS3A, RPS4X, RPS8, SAE1, SAFB, SAFB2, SARDH, SBDS, SCLY, SCN2A, SDHA, SDHB, SDR39U1, SEC14L2, SEC14L3, SELENBP1, SELENOH, SERHL2, SERPINA1, SF3B1, SFPQ, SH3BGRL3, SHMT1, SHMT2, SLC25A1, SLC25A11, SLC25A13, SLC25A15, SLC25A20, SLC25A21, SLC25A22, SLC25A27, SLC25A3, SLC25A4, SLC25A5, SLC25A6, SLC27A2, SLC27A5, SLC37A4, SMC3, SNCG, SNRPA1, SNTB1, SOD1, SOD2, SORBS2, SORD, SPAG8, SPR, SPRYD4, SPTAN1, SQOR, SRSF2, SRSF6, SSB, ST13, STBD1, STIP1, STOML2, STT3B, SUCLA2, SUCLG1, SUCLG2, SUGCT, SULT2A1, TAGLN, TAGLN2, TALDO1, TARS2, TCP1, TECR, TFAM, THNSL1, THRAP3, THUMPD1, TKFC, TKT, TMPO, TMT1B, TOMM70, TPI1, TRA2B, TSFM, TST, TTC22, TUBA1A, TUFM, TXN, TXN2, TXNDC17, TXNRD2, UBA52, UBB, UBC, UBE2E1, UBE2V1, UBE2V2, UGDH, UGP2, UGT1A6, UPB1, UQCRB, UQCRC2, UQCRFS1, UROC1, VAPB, VCP, VDAC1, VPS25, VWA8, WARS2, XPO5, YARS1, YWHAE, YWHAG, ZRANB2
Column: 12864_2026_13200_MOESM1_ESM.xlsx-Table_S1-Unnamed_4

Paper: PMC13663148
